Gene lists read by software from the paper's tables and supplementary files (Rummagene). Names were converted to human gene symbols, whatever the organism studied; row order is not kept.

Genes (17): CD40LG, CD99, CSF2RA, CXCR3, DDX3X, DMD, IL3RA, IRAK1, LAMP2, OTC, PRKX, TASL, TLR7, TMEM187, TMSB4X, USP27X, XIAP
Column: 10020_2020_Article_256.nxml--Gene_symbol
Caption: recent report by Katsir et al. identified a number of 24 genes, corresponding to **1**  A list of the genes escaped from X chromosome inactivationCD99LAMP2USP27XXIAPDDX3XXISTDMDTMSB4XCSF2RAIL3RAPRKXOTCIRAK1TLR7CXorf21TMEM187CD40LCXCR3

Paper: PMC7727198
